Gene lists read by software from the paper's tables and supplementary files (Rummagene). Names were converted to human gene symbols, whatever the organism studied; row order is not kept.

Genes (17): CALCA, CCL2, CCL5, CD40LG, IL10, IL13, IL17A, IL17F, IL2, IL22, IL27, IL3, IL31, IL4, IL5, IL6, IL9
Column: ijms-22-11534.nxml--Cytokine
Caption: determined to verify if long-term PAW consumption caused an inflammatory status in CD1 mice (**Table 5**)  Cytokine levels in CD1 miceIL-1aIL-1bIL-2IL-3IL-4IL-5IL-6IL-9IL-10IL-12 (p40)IL-12 (p70)IL-13IL-17AIL-17FIL-21IL-22IL-23 (p19)IL-25IL-27IL-31IL-33EotaxinG-CSFGM-CSFIFN-γKCCD40LMIP-3αMCP-1MIP-1αMIP-1βRANTESTNF-α

Paper: PMC8583710
